Paper: PMC6994212
Gene lists read by software from the paper's tables and supplementary files (Rummagene). Names were converted to human gene symbols, whatever the organism studied; row order is not kept.

Column: BMRI2020-6247489.nxml--Degree
Caption: top 15 hub genes selected by these ranked methods in cytoHubba are shown in **Table 2**  The top 15 hub genes rank in cytoHubbaIL6MAPK8TLR4MMP9CXCL10INS2POMCHGFCXCL1EDN1CXCL2CCR5UBCCCL20GNGT1
Genes (15): CCR5 MMP9 TLR4 EDN1 UBC CXCL5 CXCL1 POMC CXCL2 IL6 CCL20 HGF GNGT1 MAPK8 CXCL10

Column: BMRI2020-6247489.nxml--Stress
Caption: top 15 hub genes selected by these ranked methods in cytoHubba are shown in **Table 2**  The top 15 hub genes rank in cytoHubbaIL6MAPK8TLR4MMP9CXCL10INS2POMCHGFCXCL1EDN1CXCL2CCR5UBCCCL20GNGT1
Genes (13): SYP GNGT1 RAB3A POMC IL6 CXCL10 TLR4 EDN1 MMP9 PVALB HGF MAPK8 UBC

Column: BMRI2020-6247489.nxml--MNC
Caption: top 15 hub genes selected by these ranked methods in cytoHubba are shown in **Table 2**  The top 15 hub genes rank in cytoHubbaIL6MAPK8TLR4MMP9CXCL10INS2POMCHGFCXCL1EDN1CXCL2CCR5UBCCCL20GNGT1
Genes (15): CCR3 CXCL10 CCR5 HGF TLR4 CCL20 IL6 CXCL5 CXCL1 GNGT1 MAPK8 MMP9 CXCL2 CXCL3 EDN1

Column: BMRI2020-6247489.nxml--Radiality
Caption: top 15 hub genes selected by these ranked methods in cytoHubba are shown in **Table 2**  The top 15 hub genes rank in cytoHubbaIL6MAPK8TLR4MMP9CXCL10INS2POMCHGFCXCL1EDN1CXCL2CCR5UBCCCL20GNGT1
Genes (13): HGF CXCL1 MAPK8 EDN1 IL6 CXCL10 MMP9 POMC SYP UBC CCR5 TLR4 CCL20

Column: BMRI2020-6247489.nxml--Closeness
Caption: top 15 hub genes selected by these ranked methods in cytoHubba are shown in **Table 2**  The top 15 hub genes rank in cytoHubbaIL6MAPK8TLR4MMP9CXCL10INS2POMCHGFCXCL1EDN1CXCL2CCR5UBCCCL20GNGT1
Genes (14): GNGT1 HGF MAPK8 CXCL2 CCR5 EDN1 UBC IL6 CXCL10 CXCL1 TLR4 MMP9 POMC CCL20
